Paper: PMC5120913
Gene lists read by software from the paper's tables and supplementary files (Rummagene). Names were converted to human gene symbols, whatever the organism studied; row order is not kept.

Column: medi-95-e5300-s003.xlsx-Supplementary_Table_2-Unnamed_1
Caption: Supplemental Digital Content
Genes (59): ABCB11, ACAA1, ADAM28, ADAT1, AKAIN1, ANK1, CADM2, CCHCR1, CCIN, CFAP210, CNRIP1, CNTN3, COLEC10, CROCC, CYFIP2, EXO5, GRK4, HCN4, HDHD5, HLA-DQA1, IL20RA, KARS1, KDELR2, LMO2, LPP, MAMDC4, MAP3K19, MAST4, MFF, MTG2, NT5C3A, OSGIN1, PARP4, PCDH15, PDE4B, PLEKHG1, PLEKHG4B, PRIM2, PROS1, PSME4, RAB28, RGS3, RGSL1, SCHIP1, SLC35F1, TCF19, TERF2IP, TLL1, TMEM117, TNR, TPD52L3, TRERF1, UBE3A, UMODL1, UQCC6, UTP20, WDR87, ZNF571, ZNF782

Column: medi-95-e5300-s005.xlsx-Supplementery_Table_4-Unnamed_2
Caption: Supplemental Digital Content
Genes (29): ACAA1, ADAM28, ANK1, CCHCR1, CFAP210, CNTN3, CROCC, EXO5, GRK4, HDHD5, HLA-DQA1, MAMDC4, MAST4, MTG2, OSGIN1, PARP4, PCDH15, PLEKHG1, PLEKHG4B, RGS3, RGSL1, TPD52L3, TRERF1, UMODL1, UQCC6, UTP20, WDR87, ZNF571, ZNF782
